Paper: PMC7507553
Gene lists read by software from the paper's tables and supplementary files (Rummagene). Names were converted to human gene symbols, whatever the organism studied; row order is not kept.

Column: MGG3-8-e1393.nxml--Gene_Name
Caption: in Figure 1b,c, we found 18 candidate mutations including the novel mutation (NM_001098668.4: c.619A>T; NP_00109**2**)  Gene list of Sanger sequencing validation and co‐segregation analysisPQLC3CYP2U1CENPURUNX1T1TMEM249FAM154ASFTPA2PPP1R3CHEPHL1ITGA7HNF1AHSF5TMEM259CCDC94DIDO1DMRT3FAM189A1PROSER3
Genes (18): HNF1A, SLC66A3, DMRT3, ENTREP2, PROSER3, YJU2, ITGA7, HSF5, CENPU, PPP1R3C, TMEM259, CYP2U1, DIDO1, SFTPA2, CATSPERQ, RUNX1T1, HEPHL1, SAXO1
